Paper: PMC12246767 (part 1 of 4)
Gene lists read by software from the paper's tables and supplementary files (Rummagene). Names were converted to human gene symbols, whatever the organism studied; row order is not kept.

Column: PMIC-25-e13977-s010.xlsx-GP-Right-R1-Unnamed_2
Genes (1020): STX16 TATDN3 LSM12 DDOST PSMC3 HRG SYK VPS29 C8G IAH1 ATL3 CA3 RPL7 HSD17B13 VTI1A NUBP2 GPR107 RYR1 YWHAG SLC25A11 HSD17B11 PDLIM7 RRAGA TPPP RAB8B NES CENPV AKR1A1 LDB3 COMMD5 TRIO TPM3 TOR1AIP1 HNRNPLL CAMK2G CTSH CLPP SYNE2 PTBP3 ZNF385D FKBP14 RAB11B GMPS CTSV CRKL RAB2A CHMP1A SLC25A4 CHP1 RANBP1 COMTD1 SERPINF1 CSAD NQO1 HDHD3 SERPINA3 NIT1 EHD1 GSTK1 ARL1 PSMG2 UQCRFS1 NDUFB9 CLASP1 GSTA4 WASF2 AK1 TMPO TSFM AK3 ACP5 MTHFS HSD17B4 DNAJC5 FAM3C RNH1 MCU CA2 PGLS MOG PGM1 LCP1 AP2A1 APRT COPS7A TUBB4A EMC2 CLASP2 CAPZA1 ECHDC2 ACTC1 HSPA4 RPS3 ALDH2 HNRNPD MLEC PDXK MSN COPS4 DDX50 GEMIN4 PBDC1 MYL1 GSTM1 C1QC HSPB2 PYGM SPARCL1 CYFIP1 SOD3 MYOT CLTC PTBP1 ELAVL1 DENR GOLPH3L MICU3 APIP GNPDA1 RAB14 CBR3 SLC25A10 NAPB SUCLG1 CCS ATP6V1C1 RAB21 RAB18 POLR2E STX2 GET4 HEBP1 ACLY PLSCR3 TIMM50 NIBAN2 NDUFS3 MYH9 FERMT3 DDAH2 CYB5R3 PLOD2 GPX3 PGPEP1 CCT5 PUF60 ALDOA GSTO1 ENO3 SRL RAB5B CLEC12A ETFA HIP1 CKMT2 FMOD G6PD NMNAT1 CYRIB HK1 NEFL MPZ HNRNPM PPT1 CLU ACTN1 ARFRP1 ETFB TIMM44 NDUFAF6 SUGT1 ABCB11 USP15 EFHD2 NNT MYOM1 PSMC2 NAAA FAHD2A OTUB2 FASN ARPIN APOA1 EEF1G NUDT5 MRPL28 NQO2 TMED3 EIF3M PLBD2 TPRG1L CSRP1 DNAJB6 FH SDHA DDX5 H1-0 DNAH1 CAPNS1 NEK7 HNRNPA2B1 AKR1E2 BLVRB SEPTIN7 GCN1 CTSB PHB1 NAA10 CAPN2 PHGDH ATIC MDH1 C1orf50 PPIC RACK1 GBF1 RAB12 KPNB1 TMED9 LGALS3 ACTB QARS1 ILF2 GATD1 COPG1 FKBP7 PSMD7 BDH2 ECPAS FLOT1 CA5B CAVIN1 NUDT16L1 VTA1 GLUL MRPL12 GSTZ1 AFDN HSDL2 PSMC5 PGAM5 C1QBP RPS10 FBF1 GRPEL1 LGI3 TLN2 MYL11 RAB1A CA8 PIP SIRT5 P4HB ANXA4 PGAM2 FBXO6 KPNA4 ATP5PD NCLN AP3B1 PNPO USP4 PARK7 EEF1B2 TPD52 TMED7 PLEC GAS2 DCLK1 TWF1 HSPB1 RPN2 CSTF2 TUBB4B RPN1 TWF2 NDUFV2 GC NIPSNAP1 PSME2 FERMT2 PITPNA RPA2 KRT1 ALDH6A1 ACO1 DARS1 SDCBP SOST ABHD14B PRRC1 EFHD1 HNRNPAB CTSF TPD52L1 GLS COL11A1 HSD17B10 RAB6B SPTBN1 TPMT HEMK2 VPS28 CYB5R2 XPO1 PYCARD AKR1B1 HSPD1 HDLBP PSIP1 GNPDA2 RPL6 PSMD11 UBR4 PGRMC1 PSMB3 CTHRC1 PSMA8 GMPPA ARL8A EPRS1 PPA1 HTRA1 TSLIG3B SLC25A12 CALB1 ARMC1 RANBP3 SGCE HYI ECI2 GPC6 PHB2 RAB4A SPR APOD AP1B1 HNRNPL HSD17B12 RPL7A RDX CAND1 NSFL1C TSNAX SKIC8 PSMD9 RAB35 GOT1 UBTF RNPEP HDHD2 GDI1 TRAPPC5 GALK1 PRDX6 ACTN2 NCBP1 PHOSPHO1 NDRG1 PRDX3 AHCY HEBP2 HSPA9 IDH3B ANXA1 EPN3 TUBB BPHL TUBB2B SELENBP1 ASPH CRYM RPL18A FXR1 PPP1R10 GYS1 LYPLA1 TOM1L2 TARDBP ARHGDIA GNAQ COMT TPM1 CPT1B PSMC4 CUTC QDPR INPP1 SEC31A GOT2 HNRNPH3 BPGM ATP2A3 CCT6A TIPRL UBAC1 TIGAR PSMA1 COMMD2 TSPAN14 FAM151B SMAP2 PRKAR1A AGPAT1 GDPD1 KCNK16 SNRPB2 FBLN7 NDUFB10 ATP6V1D ITPR1 PAFAH1B3 S100A1 PALS2 ALDOC CD9 EIF3F NUDCD3 SNAP23 SCN2A LHPP IMMT SLC4A11 ARFIP1 FADD CRYZ UTRN DHRS11 SYNCRIP RAB22A PCBP1 ABCA5 CCT4 UGP2 EIF4A1 ASPA PSMB2 PI4KA PPIL4 APEX1 TPT1 IDH3A SSB PKM CCT2 PFKM YWHAQ CCDC25 TNNT3 RPS3A SNRPB NDRG2 EIF4E2 LDHA ADH5 DTD1 TANC2 ECHDC3 TUBG2 RPS5 COL6A3 ITM2B CDC42 CTBP1 MYO1D GNPNAT1 GLTP ERP29 ASL SCPEP1 MYOZ1 OSGEP SDHB PNP PUDP ATP1A2 TKT AK2 STAT3 CCAR2 BTK BPIFA1 PRDX1 TMX4 SFXN3 TST TSN PPP1CB PSMG1 GPC4 NAPA RPL13 RPL14 BCL2L1 CYB5R1 TOLLIP GDI2 HADH CLIC1 LRRC57 FOLH1 SPTB JAKMIP3 GIMAP4 AUH MOB4 HADHA SPCS2 DPYSL3 UFD1 RAB10 SLC1A3 SLK CA5A PMM2 RPS6KA2 QKI USP21 ATP5F1C NDUFS8 VPS35L PARVA ACTN4 PGP OGN RAB7A TUFM PRDX2 VBP1 ADD1 SARS1 OTUB1 CYFIP2 HNRNPA1 TGFB1I1 CLEC3B SPAG7 HNMT IGF1R CALB2 TUBA1B NUDT21 COL18A1 USP7 SOD2 RAMP2 DBNL PGAM1 RTRAF DCTN2 STXBP1 CREG1 PSMD8 S100A4 COPA ITGA7 PDIA3 VCL PRXL2A TAGLN2 ITM2C CFD GORASP2 CCT8 NEU1 MRPL46 ELMOD2 PYGB IST1 ACTBL2 HPRT1 GLO1 HSPA4L ADSL PDXP VAC14 ACTR2 CPAP SOD1 EEF1A2 PPP6C RABGGTB CNN3 PCMT1 MOB1A YWHAE ATP6V1B2 TUBB3 CUL5 DAG1 SUN2 PEF1 DDX21 VDAC2 CD44 LANCL1 ARL15 SYT12 CSK DNM1 RILPL2 KANK2 SUCLG2 TAGLN LAP3 FOLR1 FHL1 DDX39B UCHL1 MRPL44 LYPLA2 G3BP1 SCFD1 HMOX1 KIAA1217 RPL19 HSPA12A LIN7C PSME1 TIMM8B STX12 NEB NME1 CIAPIN1 ABHD11 TSLIG1 TAGLN3 BIN1 PDLIM5 ALYREF RAP1B CDK5 LRRC59 UQCRC2 STXBP6 STX8 ITPR3 HNRNPA0 CHAD RAB27B MYL6B PYCR3 CAV1 H2AZ1 CAPZA2 ACTN3 DECR1 COPE PRKAG1 YWHAH VPS4A TMT1A HGS PSMB7 MSI2 HIBADH GID8 PICALM RAB31 PRDX4 HSPG2 IMPA1 ANXA5 COMMD4 HSPA2 CD81 PSMA7 EIF2S1 MRPL9 TMOD1 FARSB S100B SNX5 ATP5F1A OLA1 PSMA5 HSPA6 HADHB RIMOC1 SF3B1 GNB2 CZIB GPI NIT2 DNM2 CRIP2 COPS7B COPB1 PHEX EEF2 ACTR1A RAB2B BCL2 TMED4 GARS1 RAB11A PSMA3 RHOA CA1 LIN7A TUBA4A STK39 COQ9 GNA11 NOP56 PPL NDUFA9 SLC12A5 ITGAV SAR1B PGD COMMD3 PLAA PSMB5 YWHAB GSTP1 POSTN VPS45 PLS3 MRAS CCDC194 DPYSL2 TJP1 SLC25A35 GATD3 PCBP3 IQGAP1 DDX17 SRPRB RAB1B ENDOG ATP2A1 ARPC2 RAB4B PSMA4 SYN1 REXO2 ARFIP2 CYC1 CRYL1 SLC25A3 FLOT2 LMNB1 ATPAF2 PGRMC2 CRK RAB5C HNRNPF FAM114A2 NDRG4 FKBP3 BCAS2 BDH1 ARCN1 APOBEC2 BCKDHB ABHD10 MTHFD1L SNTB2 UNC45A ARHGAP31 COL12A1 BCAP31 NT5C2 UGDH TBCB MSRA HNRNPDL PTGDS EIF4H STOM CNOT9 TMED1 CAPZB ECI1 CELF2 TRAPPC4 GAMT NDUFAF4 DNAJC8 H1-10 RPL10A G3BP2 MBP SEC22B EPDR1 NTMT1 CTNND1 AP3M1 DNM1L GFAP MATR3 DHRS1 SNX4 TRPM6 AP2A2 MTCH2 AMPD1 MGLL LONP1 ATP5PB DSP RAC1 DAZAP1 SDR39U1 PSMB1 LUM SAR1A LASP1 KHDRBS1 FLNA PCBP2 RAB34 GART KLC1 EIF4E CPSF7 ASS1 CHMP7 HPGDS ACTG2 STX1B DYNC1H1 PLXNB2 PLEKHH1 CCT3 ACTG1 NMRAL1 GUK1 PRNP ACO2 CNOT7 LDHB DHX15 LTA4H PRELP NIPSNAP2 MACROD1 CCDC127 SERPINB1 ANK2 EPYC UBE2K SNRPA1 MMAB TPI1 ABCD3 PSMA6 EMC3 BLVRA INA RAB3A ARL3 UBL7 RALA PLCXD3 KHSRP CTSD UBA1 DPM1 PANK4 PTGES2 AIMP1 TPM4 MRPL10 COL11A2 AIMP2 APOE BAIAP2 SPARC SFN SLC25A1 MTX2 PDCD10 APPL1 LACTB2 BORCS5 VDAC3 VCP SPTAN1 ATP6V1H GNAS ACTR3 ACACB MRPS2 ATP5PO UBXN1 PDHB PPP6R3 MESD TLN1 ATP6V1A RAB8A ABHD17B CCDC90B FKBP11 CNP PPA2 PSMB6 SEC13 LYPLAL1 AHSA1 TTC9 NEDD4 PPP2CA PSME3 POU3F2 SORBS1 SPTBN2 ATP2A2 HSD17B2 BGN LMNA RPS7 GNAI2 CCNY RAB23 BCL2L13 ITPA U2AF2 ISOC1 STC2 SBDS CAB39 CMBL HSP90AB1 PSMB4 VPS35 DCTN3 ECHS1 GOSR1 COQ5 PLIN3 YWHAZ LPP LXN PSMC6 MDH2 BCKDK UPP1 RAB5A RPS8 DDAH1 CHCHD3 NT5C PGK1 VAPB GRB2 TNNI2 RUVBL1 IDH2 CKM THYN1 ATP1B1 GSTM3 RALB HAGH TCP1 KCTD12 PPM1H MYO6 MPRIP TMX2 PPCDC GPD1 SH3GL2 SLC25A24 ATP5F1B SERPINH1 CTNNA1 SFXN1 CKB TNNI1 COL5A1 HTATIP2 NAMPT TMX1 UBA52 RRAS2 AMBP MYL4 SLC12A2 DOCK8 VAT1L TNPO2 PPP2R2B PSMD14 TXNL1 USP5 ARHGDIB IDI1 RAB6A COL1A2 TNPO3 OPA1 NDUFS7 CLIC4 ESD ATG101 OCIAD1 PLEKHA7 ERGIC1 RANBP2 RSU1 RPIA RPS9 MYL3 CYGB LETM1 PSMA2 RRAS PSMD13 ETHE1 NDUFA10 SNAP25 TANGO2 SLC25A22 UNC119B VARS1 HSP90B1

Column: PMIC-25-e13977-s010.xlsx-GP-Right-R2-Unnamed_2
Genes (342): ALAD DNM3 ATP5F1C FLNA GSTM3 POLR2H NUP205 HSPG2 GDI1 C3 ME1 DST ISOC2 ALPL TTR ARPC2 COPB1 PLS1 PRDX1 PGM5 PVALB RSU1 IQGAP1 ISYNA1 PICALM GSN MAPK1 SERPINF2 ARL2 IDH3A MYL1 PSME1 CTNNA1 SERPINH1 TMEM109 PRDX6 ATP5F1B LAMB1 PTGDS COX5A ACTN3 ANKH RPS7 SLC25A4 YWHAB PTBP1 PSMD13 SERPINF1 TECTA ACTR2 ATP5PB CFB HSPA12A PRKAG1 RBP1 IMMT GOT2 TLN2 SNRPA1 CYGB ATP2A1 NHEJ1 NID1 NDUFS3 DNAH5 GMPR YWHAE ANXA1 SPR PARVA CNN3 VPS35 HSPD1 SDHA CRYZ VARS1 ACTR1B NDUFA9 ACTN2 TGFBI TMED2 SPTAN1 TUBB GPD1L ACTB MBP ALDOC ATP5F1D COL14A1 PSME2 COTL1 COL6A3 BCAP31 YWHAG HNRNPA1 CCT6A HNRNPA2B1 CLIC4 MME PRPS1L1 GNAS OCM PHB1 SND1 DHTKD1 DHX9 PLIN3 ACSF2 XRCC5 PFN1 PSMA2 YWHAH SURF4 MYL11 PADI2 PHB2 MMUT VCP SERPING1 PEA15 CALB2 AK1 TNNC2 PYGB GNAI1 SERPINB6 ALDOA PGM3 SH3BGRL2 NME2 FADD BLVRB CD9 CANX PLP1 ITGB1 TBCD PSMB3 MYOM2 GOT1 CRYM PYGM S100A4 S100B DPY30 TLN1 HADH MPZ HSD17B10 LDHA TMEM38A SERPINA3 PLXNB2 MDH1 ACOT13 RPS10 S100A13 UBA52 UBA1 EEF2 GNAQ GSTP1 TKT FLNB ANXA5 LCP1 PFKM CEP131 DYNC1H1 LGALS1 HK1 CSTB PGM2 TUBA1B GPI RPS12 GLS MTCH2 RPN2 BCAT2 PHPT1 PRDX2 PGLS TWNK SPTBN1 COX6A1 ECHDC2 VPS29 TRPV3 LDB3 VCL CA3 ME3 FASN ACO2 GANAB NIPSNAP2 CKM BPIFA1 PRDX5 NUP155 DDAH2 METTL15 ERMP1 HK3 RBBP9 HSPA6 SLC3A2 MYH9 ALDH16A1 SRPX POSTN NIBAN2 ACTN4 AP2A2 HSP90AB1 AGPAT1 COL12A1 S100A1 CTSB CDC42 ATP6V1A ACAT2 MTREX GSTM1 UGGT1 VAT1L USP5 ANPEP LRP1 PGM1 PKM HSP90B1 PRDX3 RHOA COL11A1 ABHD10 EPYC MDH2 CDH1 SIRT5 ARF1 EPCAM ABCE1 COX6C SLC25A1 CA2 CD109 CTNNA2 SRP14 ACLY ACTN1 DPP3 AKR1B1 CLTC FBXO44 UTRN AKR1A1 LTA4H SPTB BCKDHB RBM3 SKP1 PUDP HADHA DDB1 MAG ARF5 LAMA2 SLC1A3 PGAM1 LAMP1 SMARCC2 DPYSL2 ENPP1 ATP5PO OGDH MYH10 GGACT PCBP2 PLS3 AK2 APOA1 RPN1 PDXK RTRAF SLC4A11 CAPZB LDHB PCCA NUTF2 YWHAZ TECTB PARK7 SLC44A1 GC UQCRB UROD UBXN1 TAGLN2 OGN CENPV HRG RAP1A HNRNPU PTER VIM ACTBL2 BCAM GNPNAT1 KPNA4 PCBD1 TUBB4A CTNNB1 MSN TPI1 LMNB1 SLC5A4 MAOB DHX15 H2AZ1 SNRPD1 FIS1 PNP GNAI2 LGI3 PSMD2 ABHD11 NDUFA5 CKB RPRD1B NEFL COMT FBF1 RAB2B ETFA AP1B1 SOD1 GCN1 PHEX ARL8A CD44

Column: PMIC-25-e13977-s010.xlsx-GP-Right-R3-Unnamed_2
Genes (1082): EPCAM CAPZA1 SCN2A GNA11 FARSA TUBA4A SNAP91 PARVB FADD IARS2 STXBP1 EPRS1 EEF1G SLC4A11 SEPTIN7 HSPA4 MPC1 IMPA1 ACTG1 NIT1 BIN1 ENPP1 CCT6A HPRT1 ANPEP XRCC6 LCP1 RAB10 STT3A FAM162A RSU1 HK1 SCRN1 CD109 NID1 CCT2 PEPD RPL6 GOT2 ARPC3 ALDH16A1 SDR39U1 ACADL TALDO1 UPF1 PLS3 HSPA9 GCLC ALDOA HEBP2 PDIA6 GCN1 CRIP2 ILF3 COX6A1 COL11A1 SEC61A1 UGT8 COPA ECHDC2 PPP2CB ENO2 HNMT RPS5 RAB1B PAFAH1B3 ATAD1 CYB5R1 LTA4H THOP1 PPP2R2B ZW10 CP HSD17B12 SMC1A PTBP1 EHD1 MEPE GPD2 ADD1 FH TKT MCAM ATIC SCPEP1 MGST3 MME SLC12A2 GSTM1 KLC1 CKM NDUFA10 TSN CBR3 LPGAT1 FKBP11 CAPG BKGD LAMC1 FERMT2 CAB39L SLC25A11 RNPEP CA3 HSP90AB1 ABHD11 ATP2A2 PSME2 MMS19 PSMC6 EHD3 ACTA1 LETM1 MYO1C MTREX RBBP9 RPL13 MTCH2 XPNPEP1 RPL7 IRF2BPL RAB1A GALK1 ME3 DYNC1H1 ISYNA1 OGDH TIMM50 AKR7L PLCD1 IDE GNG2 ADPRS ACO1 PLS1 DNM1 GMPPB ATP2A1 TPM4 SPTB NSDHL KIF5B CFB ACSL6 PSMD2 GPD1L CDH1 ABCA9 HSPA6 HIBADH G6PD PLXNB2 ANXA6 ABHD14B VPS35 POSTN TIGAR MYOM1 PUDP REEP5 POR TXNRD1 CPNE1 VAT1 MMAB XPO1 SNRPD1 IDH1 SLC25A10 TXNDC5 CCAR2 GSTZ1 PARVA BCAM HNRNPL ILF2 FOLH1 NDUFA7 RPL4 TMEM43 ACOX2 PRKACB EIF3M PRPSAP1 NT5C2 FLNA PGLYRP2 RHOT1 ACOX1 AP2A2 CYGB CNTF CPN2 UTRN DDOST TAX1BP3 EML2 TMEM109 DYNC1LI1 ACY1 PGLS GATD3 KATNAL2 NDUFS3 NUTF2 SUSD2 QARS1 AKR1B1 H2AZ1 SLC25A12 LAMA2 DNM3 FGG VPS26A PTPN11 GTF2I MYO1B LYPLA2 ISLR HOOK3 ATP5F1A ACTR1B HSPA2 ALAD MIF ITGAV FETUB VCL XPNPEP2 ATP6V1A AIFM1 GDI2 NIBAN2 FIS1 UQCRQ LDHB SLC44A1 SERPING1 SYPL1 MAT2B PTER TNFAIP8 HADHB PITPNA RAP1A COX5B TLN2 AP1B1 AIMP2 F12 NME1 KHDRBS1 DHX15 SDHD TLN1 UBXN1 ACSF2 LSM2 UBA52 NAMPT TMOD2 LDHA NAPA PSMA8 HPX UGGT1 SORT1 HINT2 MAPRE2 PFN2 RAB35 DCTN1 UBE2L3 GPM6B RDX PRELP TECTA SSB SLC4A10 PSMA2 PEA15 COL14A1 MRC2 EXOC2 GALM HSPA4L USP14 SERPINA6 PCYOX1 TUBB4B VAMP3 ME1 YWHAB RACK1 SND1 TPM1 ANXA3 MYH14 PTGIS PTPN23 PHPT1 PRKAR1A HADH DES CLIC1 ECI1 CALB1 ROCK1 HSP90AA1 PGM5 MDH1 HNRNPH3 PRKAG1 USP5 CCT5 MYO1D ERAP1 RTRAF GABRQ APEH OCM COL2A1 ARHGDIA BGN USP4 SEPTIN8 SSR3 NNT ARCN1 LAP3 HNRNPA2B1 VPS29 XDH FASN DCTN3 DCLK1 PYGL SLC4A1 CCT4 ATP5PD PSAP LMNA DCTN2 PRPS2 EEF1D OXCT1 ALDOC BCAT2 ACO2 FBXO6 PVALB TGFBI GANAB PTPA NPLOC4 EEF1E1 DYNLT3 GEMIN4 MAP1B DNM2 CUL1 RAP1GDS1 ATP5MK NDRG2 XPO7 HSP90B1 COL6A3 HNRNPD CAPN1 ERO1A IVD ALPL ARF6 PSMA1 CNDP2 GMFB CLTC GNAI1 MSN CA1 ELAVL1 NPEPPS BPNT1 ACSS3 NLRX1 PGAM2 PPP1R7 NAGK ISOC2 ERP29 PGD YWHAH PYGM COMMD10 SLC25A13 HSPA12A HIVEP2 WDR1 CLIC4 IPO11 TOR1AIP1 PFDN5 AK1 SERPINB1 GLO1 ENPEP ESD EEF1B2 MYL11 COMT LRP1 CYFIP1 GSN GUCY1B1 PLLP QDPR FSCN1 NUDT21 PGAM1 AK3 ESYT1 DHX9 CAPNS1 PRDX6 DNM1L GSTM3 COL6A2 PSMA3 LYPLA1 PCMT1 PIGT PRDX3 MDH2 RPN1 ARF3 MARVELD1 SLC25A1 GARS1 RPL7A SUCLG1 MAL SEC22B AKR1A1 AK2 GSTO1 DYNLL2 AHCY KRT2 SPTAN1 RFK CEACAM16 SLC25A3 COX4I1 PRKCSH SORL1 MYOM2 ENO3 NFASC CSTB S100A11 PDIA3 CNN3 PSME1 DDAH1 HDHD2 FARSB ALDH7A1 TUFM GNA13 MAOA BPHL PDHB LSMEM1 LXN SERPINF1 AEBP1 SERPINE2 GALE ATP1A2 CLPTM1L MVP NDUFB6 MYBPC1 SURF4 SMYD1 ETFA COL12A1 TUBB PPIB SLC33A1 ITIH4 SLC25A24 PSMD14 LARS1 NME2 ARPC2 GC SEC24A PLOD2 PON2 GNB2 SH3BGRL2 NDRG1 NDUFA9 SLC25A5 CCT3 STIP1 HIBCH BCKDHB CAB39 PSMB1 SRI EPYC S100A4 FAM234A PCBP2 TTLL7 ACTC1 STAT3 SLC3A2 DNAJC10 DOCK1 SARS1 TMEM256 CACNA2D1 TMED2 ASPA ROCK2 CREG1 RHOC STX16 MYL1 RRAS PANK4 TPD52 RAB7A ACTR1A CTNNA1 NDUFS1 PFKL PPM1F BLVRB SCARB2 IDH2 SRPX RPA1 AP2A1 CD44 GNAQ ERMP1 NDUFS8 CAND1 SNRPD3 TNNT3 PPP6R3 PSMB2 CANX RPLP1 FMOD TUBA1B PADI4 CTSB NDUFA6 GLS NRAP UBE4B NUCB1 CTNNA2 DIABLO RAB14 PCBP1 DPP3 FKBP10 RNH1 NCAM1 RAB6A MOGS H1-2 GPD1 SPARC TMCO1 CFL2 NDUFV1 TECR CD9 LGALS1 RPS10 CYB5B TCP1 CTSD MIMS1 RPS13 PDPR SUN2 CPT2 NUMA1 DSTN ATP5F1D KARS1 COTL1 MGLL CYB5R3 EEF2 APOE OSTC RAB5B PARK7 TPM3 COL11A2 HADHA ALCAM PLP1 EIF2S1 ANKH VPS35L NIPSNAP1 NEFL RPL30 MAG CTNNA3 FBF1 PSMD7 CRKL TTR ITGA1 VCP COX6C GSS A2M NQO1 CUL4B ITGB1 PTGDS HSPA1L GNAS PDCD6 ARF5 TMEM33 PPA1 CD81 POLR2H TPR ACTN2 NDUFB4 SDHA MECR EEF1A2 SLC25A22 CSRP1 OGN KHSRP PIGS ITGB4 NFIX KCTD12 CARS1 PFAS HYI CKB MTPN FN3KRP ATP1B1 ENTPD1 MACROH2A1 IARS1 SELENBP1 PLOD1 ATP5F1C HNRNPA1 CSAD MTARC2 ITIH3 CENPV PGM2 GNPNAT1 PSMB4 ACADVL CUL5 NIF3L1 DAGLB USO1 UFC1 SEC31A KTN1 GFAP YWHAE TUBB2B EEA1 ARAP2 NCKAP1 HSPB1 HERC4 ACTBL2 SOD2 PCBD1 HIP1R HUWE1 FABP3 MBP MTCH1 PGM1 CTNNB1 PHOSPHO1 ECHS1 SELENOI HEBP1 GMPR KLHL41 PGLYRP1 RPS3A SF3B1 KCNAB2 TPI1 FABP5 TMEM14C SPR CAT CRYZ CISD2 DDX17 STAT1 CRAT PNP MBOAT7 MYBPC2 TOMM40 MYL6 CLU ATP5PB LONP1 VTA1 EGFR RARRES1 DMD UQCRC1 BAG5 CAPZA2 ANXA1 RPL23 RALA PHB1 CRYL1 TBCD SERPINH1 SIRT5 GLG1 SNAPIN GOLT1B IDH3A OTUB1 EXOC6B CDH13 PC LHFPL2 SCCPDH UGP2 GNAI3 ASAH1 RARS1 YWHAG ACTR3 PLXDC2 SEPTIN11 RHOA COPB1 ACTN4 NDRG4 UBA1 ACADSB RPS7 AP2M1 TAGLN2 HSD17B10 GOT1 ACAN COL1A1 SPTBN1 VDAC2 SNRPB2 HACD3 NHLRC2 SOD1 GLTP MYO6 GNG12 CNP ALDH1L1 PGK1 MMUT LUM COPB2 ACTN1 ATP6V1G2 CTNND1 SRL APOB DOLPP1 SERPINF2 PSMA4 ITPR3 LRRC59 OLA1 HDLBP ADAM10 PADI2 NAA15 ABAT RAB8A ANXA5 SERPINB6 OMD LAMB1 ITGA6 CCT8 AGL ARHGDIB GRHPR RPL18 ACAT1 LAMB2 PSMC4 NCDN RPS12 SDHB SLC2A1 CKAP4 ACLY MAP2K2 APOA1 ARL6IP5 SFN PYCR3 AGT HDDC3 PRDX1 GNAI2 ERLIN2 NDUFA13 SEC23A PADI1 UFD1 H2AC21 UQCRC2 NDUFB10 ATP5PO PALS2 MARS1 LMAN2 APRT TOM1L2 DPYSL3 PDXK CDS2 ARL8A DHTKD1 TUBB4A PRDX5 GPI UCHL1 IQGAP1 XPOT LAMP1 LANCL1 ITGA10 PTGR2 RAC1 NDUFA8 BCAP31 FAM151B TARS1 IAH1 IMMT ITIH1 ATP6V1H PSMB6 DNPEP CYC1 DBNL PRDX4 PHB2 AASS HNRNPM CA2 GDI1 PLEC FLOT2 SNRPB ACTN3 NDUFA12 TPP2 MFAP4 HNRNPU TUBB3 DDX39A S100B ATP6V1G1 CA12 ACSS1 FDPS SAE1 AKT2 INA PPT1 FLNB DLAT JUP MYOM3 PSMD1 GLRX COXFA4 AP1G1 GSTP1 PSMA6 COX5A TAPBP DECR1 LMNB1 HTRA2 CUL3 CUL4A ARPC4 ITIH2 S100A1 PFKM GSTA4 CAPZB COPS3 CALR RO60 DCPS PSMD13 NHEJ1 TWF1 PGM3 TMT1A RPN2 PRDX2 DGKA SEPTIN9 PSMD6 SUCLA2 USP7 RPS19 LVRN FLNC CDC42 MAOB ALDH18A1 COL1A2 FAHD2A CRYM HSPD1 IQGAP2 PLIN3 MTHFD1 CPM MPZ ETFB MATR3 PREP CDIPT ADD3 CHAD SLC1A3 ITGB6 BDH2 ACAA2 ATP1B3 SIRT2 AKAP12 NDUFA5 BRPF1 FLII THOC2 ANKFY1 PSMD5 CAPN2 MT-ND4 DARS1 APOD S100A13 CALB2 MAPK1 SVIL TNPO2 APEX1 RBP1 TOLLIP COPG1 SACM1L COQ9 ACTR2 TECTB ME2 NDUFV2 SYNCRIP DDAH2 NUP155 IPO9 ISOC1 GLUL SERPINA3 INPP1 TRIM2 RAB11B EIF4H TNPO3 RAB5C EZR ATP2B1 NAPRT ITGB5 HRG HYOU1 KPNA4 RANBP2 SNRPA1 EXD1 PICALM ALDH9A1 TMED10 CYRIB ANK2 GAS2 ACAT2 KYAT3 HNRNPR RPRD1B P4HB LTF GFUS CS PHEX PPP1CC PSMD8 VDAC3 NUBP2 ALDH6A1 KNG1 SKIC8 ACADS CMBL SGCD DDB1 PYGB CDK5 MYH9 UGGT2 UBA2 ADH5 IKBKB VARS1 PALD1 DPYSL2 HSPG2 DNAJC2 LANCL2 CLEC3B ENPP4 SOD3 SLC25A4 ALDH2 ATP5F1B IDH3B SCLY RPS28 GSTK1 RIMOC1 SEPHS1 UROD PSMB3 SYNE2 MRI1 C3 KPNB1 EPB41L2 SLC44A2 VAT1L YWHAZ ECPAS PKM NDUFS7

Column: PMIC-25-e13977-s005.xlsx-GP-LEFT-R1-Unnamed_2
Genes (1692): NDUFB8 SLC44A1 AHSA1 ADD1 KDSR SFXN1 AP2A2 CSK CTSD SLC25A10 ASPSCR1 LAMB2 BDH2 HSPA9 UCHL1 ECHDC2 FGA TMEM256 NANS SCPEP1 AKR1A1 ATG7 SNTB1 ITM2B LAMP2 PHEX CSTB MPDU1 MVK RTN4IP1 CLU PSMD11 BCAS1 PSMC5 NQO2 LVRN DNAJC3 PMM2 DYSF BPGM LTF EHD3 KIF13B TCIRG1 PSMB6 PIGK CLPTM1 PLS3 HADH GOT1 PEA15 CTTN SCRN1 ANK2 RBMXL1 DPP3 RPS9 UQCRQ NAPRT NCAM1 HDAC6 PPP2R2A LACC1 EHD1 PDLIM5 PTPN23 RARS1 DDX5 SNAP25 CA2 TMT1A RPN1 PICALM NDUFA5 GSK3A TNXB CTBP1 PRXL2A HNRNPL CRYL1 NEFL CAND1 UGDH TUBB2B GPD1L STT3B CPTP GCA DNAJC7 AFP ARL3 SERPINA3 DYNLT1 CP S100A4 BAG5 EFHD2 PSMD8 DCLK1 ITGAV ARHGAP1 VDAC3 MYO1D MPRIP ITGB1 SLC26A7 CFD EIF3F PDE12 OSTC TMX4 ATG4B UQCRC2 RPL7A ATP2B2 YWHAE MIMS1 MYEF2 AGO3 OMD GFAP PRKAR2A FBLN1 BSG SLC8A1 MAP2K1 IDH3B CELSR2 ATP1B3 RPL14 XPO1 MRPL9 PTPRS GNA11 NUDCD3 LMAN2 RAB11B TPP1 SF3B3 DDB1 GCN1 CKB JUP CCAR2 SORL1 RCC1 PGM2 HNRNPA1 EPCAM LAMA2 PIR DMD SDR39U1 RAC1 CYP51A1 MGLL SEPTIN5 THYN1 SURF4 NPLOC4 BAG6 MYO1C EGFR LYPLA1 PDIA3 VWA1 FLOT1 HSPD1 TCEA1 NDUFB9 ISLR ITGAM COL11A2 VPS13A PSMB5 NCEH1 NDRG2 SNX4 SNRPB2 FDXR FYCO1 NEK9 SAR1A FMOD HADHA FAM234A KYAT1 NIT1 KRT19 HDLBP EPB41L2 EIF2S3B ERMP1 CCT5 STARD10 MAPK1 DYNLT3 PDE1A EBP H2AZ1 COL11A1 METTL16 ITGB4 PLLP SCLY C3 ANXA6 RCN1 PRDX4 COX4I1 VDAC2 ALDH3B1 PREP GBE1 CPNE4 OLFML3 RPS5 EPHX2 PLXNA1 TPK1 ENO2 PRDX5 RPS19 USP14 F13A1 LAMA5 GPLD1 HNRNPH3 CLEC3B ACO2 SPTBN1 HUWE1 CAV1 SQOR ANKH TMEM33 RAB35 KIF1B SLC12A6 ANK1 MTPN SNX27 HPRT1 CAT ENPP6 ITPR1 ACLY ACTBL2 NAAA SEC61A1 LRP1 ELAVL1 KMT5C USP24 PSPH SYNE2 ACOT11 PSME1 CAPN2 TOM1 SLC3A2 TM9SF3 VPS26A SPRYD4 ISOC1 GUK1 HDHD2 CYB5R3 SLC25A13 HSDL2 SOD2 PARP1 EMILIN1 MAN2A2 RAP1A ACOX1 COL6A2 RAB2A NHEJ1 GLUL IDH3A CCT3 PROS1 FGB PSMA3 CNTN1 ARHGAP35 ACTG1 EIF4A3 CPT2 SNRPD1 TFAM APEX1 FBN2 VAT1L RPS8 RPL7 M6PR NCLN ATP5PD CYBC1 USP4 IDH2 SPTB PHGDH PCDH1 SLC12A4 MTARC2 ATP6AP1 TRAPPC8 LTA4H GCAT HSP90AA1 BCAM PSMB3 TSPO OCM TAGLN2 SPTA1 CACHD1 TCP1 DDAH1 TLN1 CAPG ASL PPT1 ADD3 PLCB4 TTC39B ACTN4 ALAD HNRNPU GC RPL4 GSTZ1 NAE1 TPR SLC25A12 AP2M1 SERPINA6 CDH13 GATM DYNLL2 FARSB CLCC1 SLC12A2 SCRN3 RPN2 SERPINF1 RRAS RRAGA PRPF19 CTNNB1 TAPBP PSMB2 ACSL6 TSLIG1 SMARCC2 SLC44A2 PDHB SLC27A1 C1QBP FKBP9 RPS10 CLIC1 ELOVL2 TPP2 H1-2 ACSF2 ALDH1A2 MDH2 FGL2 AGL YWHAH NAPA HNRNPR HHATL ATP5PB GUCY1B1 CD200 ABCA9 GALK2 MYL6 SLC5A3 DCTN1 BPIFA1 DGUOK GDPD1 CDC42 PAPSS1 RPS24 LYPLA2 FUBP1 GNB2 PGM2L1 DECR1 COL6A5 LRPAP1 RARRES1 VNN1 CD81 PPP1CC DBT TRIM56 ASPA SEC23IP CTSB NIPSNAP2 MYH14 SAMM50 FLOT2 RRAS2 SUSD2 AIDA VWA8 HSD17B12 VSNL1 DOCK1 BLMH ATP2B1 SELENBP1 BLVRB CENPV HSPA6 MAPK14 FN3KRP ATP6V1C1 ANKRD13A RHOA COPB1 CYFIP1 RTKN ETFA ALDH7A1 CCT8 LRRC59 ARL6IP5 CPNE1 YIPF2 PRKCSH ACSS3 NUDT5 DDX39B TUBB4B GPI FAF2 PADI2 CA1 FMO1 G6PD ME2 CORO1B ACADM CA12 NPEPL1 TM9SF4 GBA1 GLO1 AUH PHB1 EPN3 TOR3A BROX EIF4H PCYOX1 MAPRE3 FLII PI4KA IMPA1 CRMP1 HEBP1 NQO1 VPS35 CMAS ERP29 GART ABHD11 ERH NDE1 PLP1 KIAA1217 RAB8A ADPGK CA3 CALB1 IARS1 MEGF8 TUBA1B RAB6B CFAP410 UBA6 ZMPSTE24 SLC25A22 PTK7 MRPL38 IGSF8 SLC4A1 CSPG4 LAMC1 LPP HYI TAGLN3 COMMD2 SPTAN1 EMC2 PRDX2 AQR TBCD ATP5F1B ANXA11 PTGES2 CAD ABI3BP SACM1L NAGA NRBP1 DERA OLFML1 OGDH CDIPT NDUFAF7 TOMM70 SNTB2 RASA1 GANAB TXNDC5 PTGR3 ATP2B4 IGFBP6 PSMD5 APMAP TGFBI SEC24A CMBL GALK1 COPB2 PHB2 PNPLA3 EML2 COL5A2 MAN2C1 PYGB CCT4 ABCA12 DBN1 ROCK1 FKBP4 DHX9 UACA MON2 INPP1 KYAT3 HIP1R ANKFY1 AUP1 MRPL12 IPO9 ALDH3A2 ROCK2 SDCBP DLAT CRYZ ACE FNTA PRDX6 SCFD1 GFUS GLS ARSD ACOX2 C8A ALDH5A1 PTPRF PCDH7 RAB31 CCT6A NPTN TIMM50 WARS1 GABPA NCDN UBQLN1 ARPC3 ACTR2 PARVA CEACAM16 SPARC MYO1B PPA2 SNRPB ENPP1 ANXA3 RAB5B NME2 PRKAG1 PITRM1 MAP2K2 FUCA2 PALS2 CRAT GSS EEF1E1 PDK3 ATP6V0A1 FH DLG2 MBP APOH COPS7A SRPRB MYL1 IKBIP REXO2 SNRPA1 CMTM5 CALU TRAPPC13 TBXAS1 IGF2BP3 APOC3 PTGDS FERMT2 COL1A1 EPB41L1 MPZ SND1 ITGB6 HSD17B10 PTPN11 SIRT5 TNR PFKM ACP5 COL4A1 TUBB3 DPM1 OPLAH YBX1 ACSF3 DCPS DERL3 MRC1 MDH1 AKAP12 ABCB7 GCLC GATD1 PABPC1 CACNA2D1 DRG1 MOSPD2 LLGL1 TARDBP PARK7 TUBB HEBP2 ITIH5 SNX2 MTCH1 ATP6V1B2 HSPA12B URGCP CLTA HADHB PTBP2 RUVBL1 RDX SUCLG1 NDUFV2 LXN FAT4 ASPH ACACA IDI1 COPE SFN DDX17 PSMC3 CPD TNC ERP44 DPYSL3 AEBP1 HK1 CLDN11 RPS23 RNH1 ADH5 SDHC CORO1C FN1 SLC25A4 C1orf50 SEC14L2 ILK NFASC STOML2 LSM12 UGGT2 ACADS ALYREF COX6B1 TMED9 TUBA4A LAMP1 LIN7C NUP155 NXN LMF1 B3GLCT IRGQ APOA1 PRKAR1A ADRM1 TTLL12 ARPC2 ACTC1 LSAMP SCCPDH ECHS1 CYBRD1 UROD IVD TMX2 PRPS1L1 MTREX SYNJ1 SPARCL1 ETFB ACTR1A PABPN1 TPPP PLXNB2 CRADD TOMM40 SERPING1 GNAI3 ANO5 ACAT2 RPTOR MOG DIABLO SRPX ATL3 NDUFB10 LSS POGLUT1 LGI3 NPEPPS RAB34 APOE CKAP4 HSPB1 POLDIP2 AKT2 DHCR7 ILKAP FHL1 RACK1 CHDH UGGT1 PDCD6 GDI1 RAB1B NT5E GNA13 ITPR2 CHP1 HMBS KLC1 DCTN2 ATP5PO MACROH2A1 NDUFS1 CAPZB APRT TTC38 SERPINB1 CORO1A IGF2R EPDR1 MAP1B APOB USP5 F9 UBA3 PSMD2 PSMC4 EIF2B3 AGT SORCS1 CS CRYM STX12 WDR1 EEF1A2 NAGK POSTN RAP2C PSMB1 DARS1 PNPLA6 GMPPB IARS2 ADK ITPR3 NADK2 UGT8 TIMM44 GALE PRMT1 NDUFS8 TECTA STRAP HSPA2 SLC25A3 PAFAH1B3 LARS1 SDHA IBA57 ERO1A CIRBP PTER SELENOO HOOK3 IMMT BLVRA GNAI1 GEMIN4 COPG1 DAZAP1 ANPEP AIMP2 TAP1 ERAP1 STT3A PRPF8 ALDH4A1 SLC2A1 CAB39 LPGAT1 LGALS3 CEPT1 NDRG4 MAN2A1 CHMP4B ETHE1 PFKL HEXB INTS7 DNM1L NCKAP1 CDC42BPB FAH SLC1A3 POLR2B CALD1 BCKDHB AP2S1 CRK NDUFV1 C1QC LNPEP TBC1D13 ACO1 CADM3 GMDS UAP1 COPS3 RPL19 UBR1 SEPTIN8 SMU1 SMC1A DPP4 DNAJB6 UAP1L1 JAM3 WASHC5 GATD3 CDS2 KHDRBS1 PGAM1 ERLIN2 TPM1 NHLRC2 EPS15L1 ITIH1 MAPK3 SOD1 PRRC2A RAB7A KHSRP TSN NNT SAMD9L KPNA6 FAT1 FBN1 VBP1 PYCR3 MSH3 PRPSAP2 C5 DAG1 HIP1 PITPNA NSFL1C STC2 CALB2 PGAM2 ABHD10 SERPINE2 NRCAM PLS1 PPL TAGLN OTOG LIPA FLNC RAB5A FIS1 HSPA1L SMC3 FXR1 CNTNAP1 MOB4 ACTB TINAGL1 ATP6V1D TAP2 COPS7B ACAA2 GMPPA CAB39L CAPZA1 ABHD12 ATIC MRAS RAD23A MIF NUP210 TALDO1 AK1 MPC2 BCAP31 GNB4 GCDH JAGN1 SLC22A2 EEF1G VAMP3 OLA1 SRGN TRAPPC10 CDH1 NID1 CANX ELP1 APP RPL6 SKIC3 SGCE SOST TECTB SNAP91 PSMD6 BPHL VKORC1L1 PPID PDXK HERC4 DSP ACADSB ITGA2 ITIH2 PSMB4 PCYT2 POFUT2 LASP1 HAGH DDAH2 MAOA NUP160 ALDOA CA14 AKR1E2 ARF1 SAE1 PCYOX1L ESD PUDP TJP1 COPS4 ACOT13 CAMK1 FYN RAB21 COPS8 INA VTN CUTA LANCL2 SARS1 ITGA1 ACAT1 ANXA1 CSRP1 GRB2 PON3 YES1 DST HSPA12A RDH14 GSTP1 ALDOC BPNT2 MMP13 MPI FCSK STIM1 SLC6A13 MSN SUOX KPLCE AKR1B1 FLNB MGST3 ANXA7 WDR11 RAB10 ACTR1B HSPA4 ARSB BIN1 LGI2 COTL1 CHCHD3 MME RAB8B EPRS1 HTRA1 GTF2I CD44 GNAQ FASN CHAD CIAPIN1 ENPEP TUBB4A ACADL RHOC LHPP DCTN4 TOLLIP MRPL10 BASP1 SLC25A11 EEA1 ATAD3A DNAJB1 GAK PTDSS1 HSD17B2 NDUFA9 MYO6 PTBP3 MATN4 PTPRA PAK2 TANGO2 C8B SLC12A7 SLC1A5 TSPAN4 ATXN10 COPA APOA2 ACY1 IBSP EIF4A1 LMNA IAH1 USP19 STX16 CYC1 ATP1B1 HNRNPD MTCH2 ATP2A2 INSR SYPL1 DOLPP1 CYRIB TPM3 PGM5 RAVER1 ESYT1 HNRNPA2B1 PSMA6 C8G NSDHL ADAM23 GSTA4 FBLN5 FLAD1 PNP TXNL1 ALPL EPHX1 CKM PTBP1 SLC25A5 RUVBL2 BGN PRKACB UQCRFS1 DBI ALCAM CNDP2 TRIM21 GOT2 COMMD4 NUDC PLEC RPS7 KNG1 DHX15 CPM RAP1GDS1 AARSD1 CRLF3 MROH1 OXCT1 MVP AFDN GNAS UTRN ABCD3 NPC1 PIGT LAMB1 MYADM ARCN1 COX5A XPNPEP1 STOM TTR RPS3 IDH1 EEF2 SCAMP4 LDHA ATP6V1A PFN1 CYP27A1 CARS2 CD109 PTGIS CALR TMED7 PRDX1 LMNB1 MRC2 COL14A1 PTRH2 PRELP POR SYNCRIP PSMC1 UQCRC1 MYH6 CRKL FETUB TPM4 LANCL1 MEPE PIGS KPNB1 GSTK1 SEPTIN6 DOCK9 PCBP2 GLRX NRP1 TSPAN15 F2 RAB14 SELENOI PPP2CA ATP6V0D1 SLC25A1 CLUH CLASP2 PLIN3 ASS1 USP8 BTD HACD3 PA2G4 TM9SF2 MYH10 COL2A1 TRIO ABCC4 OSBPL1A KTN1 HTT PPP6R3 RPL3 GORASP2 PMPCB PGK1 PSMA7 SCRN2 TRAPPC9 TRAPPC11 VPS45 PPM1F MRPS2 APOD CAPNS1 ILF2 GSTM3 MAG AKT1 GSTM1 PC TRAPPC4 SEC22B ITIH3 DNPEP PPM1H CAPZA2 EMC1 NIPSNAP1 RPS12 HYOU1 ACSL4 NCSTN RPA1 CPQ SLC12A9 DCPH1 DDOST VARS1 PPA1 GRPEL1 RAD23B PPM1A HNRNPF PSPC1 GIPC2 STIP1 AMDHD2 NDRG1 PCCA ATP1A2 GSTO1 THBS4 COL5A1 SERPINB6 STXBP1 HDHD3 NDUFA10 TUFM CLPTM1L RAB6A PGLYRP2 LUM SERPINF2 ITGA8 MYH11 PADI1 AP1B1 GLB1 IST1 BCL2L1 PDXP TKT CNN2 CTSV COMMD5 HSP90AB1 GNPDA2 RALA IQGAP1 ACOT7 ITGA5 PCOLCE PSMA1 DPP7 CMTM6 VCP TOR1AIP1 CADM4 MACROD1 ADAM10 NUCB1 GNPNAT1 VPS29 PGM3 VWF GAS2 SH3GL1 TOM1L2 HNMT FAM3C RCN3 DCAKD NID2 PGLS HNRNPM AQP1 SIRT2 PSAT1 HPX FNTB CPPED1 ACAD8 ITGA6 MTOR ANO10 ME3 RAB18 EPYC FSCN1 SCAMP3 PKM CD63 SEPHS1 DCTN3 CAPN1 ENTPD2 TIGAR PCCB WDFY1 DYNC1LI2 SEPTIN7 MOB1A CDK5 ATP5F1C EPS15 YWHAB ARL8A CCT2 PPP1R7 SHMT2 P4HA1 A2M SLC25A24 PSMA4 TRPM6 COL18A1 RPS6KA2 ELP3 PLBD2 HTRA2 AP1M1 COL1A2 ABCE1 SERPINH1 TMED4 KPNA4 CNN3 MECR BPNT1 MORC4 TNS2 PDIA6 SSB PTGR2 PSMD1 CCDC194 OGN KCNJ10 SRI RSU1 CNP PPP6C COLEC12 GALM TMEM245 PTPRG VTA1 PACSIN1 TXNRD1 HARS2 ETFDH RAB11A RBBP7 GRHPR ANXA5 NKX2-2 HAPLN1 LRBA DNAJA3 ENO3 GSR TBCB LONP1 FARSA LDHB CTHRC1 PSME2 CUL7 UBA5 PPP3CB NEO1 FBXO6 HSPG2 ACTR3 SLC25A35 CFI ACAN COMMD3 ISOC2 GPD2 RAB2B CNTNAP2 SCFD2 ACADVL EEF1B2 SMAD3 PSMA2 SPAG9 LPCAT4 LMCD1 G6PC3 ATP5F1A KPNA3 PNPO SUCLA2 C12orf57 PSMD12 UBA1 AHCY NDUFS2 DTD2 TPD52 COL6A3 OGFOD1 FDPS FBF1 HIBCH GLG1 HARS1 HNRNPAB NUMA1 SKIC8 NAA25 LAP3 AOC3 SPCS3 FLNA GJB6 ECI1 MAN2B1 NUDT21 ACAD10 SEPTIN11 DNAJC11 RPS3A TSLIG3B OXSR1 SEC31A AKR7L RCN2 ARHGDIA TKFC ME1 TRPM4 TMOD2 AK2 SSBP2 HIBADH PRDX3 ADSL YWHAG XDH ACSS1 GLTP RPL18A SLC4A11 APAF1 CYB5B DYNC1H1 MATR3 MLYCD PTPA UPF1 ALDH6A1 PON2 DIP2B ITGA3 PSMA5 REEP5 S100A1 SCARB2 CHMP6 COASY RTRAF FGGY SKIC2 DBNL FABP3 PGM1 GDAP1 CLTC HEATR5A GOLT1B LPCAT2 BCAT2 NT5DC1 FCGRT CLIC4 DHRS11 CEP192 TRNT1 YWHAQ MIA3 GSDMD AIFM1 DPYSL2 RPL10A PTX3 PECAM1 PSMC6 PCBP1 ACOT9 PPP1CA PTPN6 CTNNA1 SEPTIN9 RNF114 FAHD2A MCCC2 TLN2 GMPR PGRMC1 OSGEP SNX5 FUCA1 TBCE DES UBE2K ATP1B2 PLTP OGA ARSA FOLH1 KARS1 ITGA10 RAB5C BCAS2 PGD DARS2 BCS1L ALDH9A1 DDI2 USP7 CD14 LCP1 KCTD12 SWAP70 MBOAT7 MINDY1 QDPR ISYNA1 OTUB1 HSP90B1 MYH9 DNAJC13 SOD3 SAR1B CCDC22 CD9 GPM6B ASPG RPL13 NPL AP2A1 COL12A1 NIF3L1 STX8 GBP1 CTSH STAT3 RPL18 MAT2A P4HB PPME1 PEPD ECI2 ACTR10 MAOB TBC1D17 ERGIC1 HRG PSMD7 AK3 CLDN19 GDI2 ACTA2 RRAGC PDGFRB SLC7A5 NIT2 FGG RO60 ACTN1 RUSF1 ABHD14B PLD3 ASPN PGRMC2 VCL PGGHG S100B MACF1 PSMC2 GSK3B SBF1 PPP1CB MRPS30 MAP1A LAMA4 SH3GLB2 COMT SLC26A5 NCF2 UGP2 PFAS UBXN6 CRIP2 GDA SPR PYGL LCMT1 TSPAN14 ATP5MK SDHB ALDH2 SLC29A1 SSR3 SUCLG2 FAM151B LMF2 PABPC4 DSG1 UBA52 PCMT1 SETD3 CA13 PRPSAP1 PLCG1 ABAT CHID1 RNPEP RABGGTA YARS1 PLCB3 VAT1 KIF5B PSMD13 OAT NDUFS3 CPT1A IQGAP2 AGRN NUP188 S100A13 EMILIN2 XPO5 LGALS1 HM13 PHPT1 ECPAS SLC16A1 YWHAZ CEND1 UBE4B SLC4A10 ARF5 TPI1 LAMA1 CSAD HEXA ITIH4 ABCC1 PTPRK PADI4
